Paper: PMC6075738 (part 1 of 18)
Gene lists read by software from the paper's tables and supplementary files (Rummagene). Names were converted to human gene symbols, whatever the organism studied; row order is not kept.

Column: NIHMS977848-supplement-6.xlsx-Group1_Seminoma_to_Group2_Semin-Table_S6_Related_to_Figures_1_and_S1_Differentially_expressed_mRNAs_by_histology_types
Caption: we defined a ranked series of miRNAs that distinguish seminoma, EC, and other NSGCTs (**Table S5**)
Genes (1375): ABCA6 ABCA9 ABCC3 ABI3 ABI3BP ACAP1 ACCS ACO1 ACOT1 ACOX3 ACP2 ACP5 ACSL1 ACSL5 ACSM5 ACSS1 ACTR3 ACVRL1 ADAM12 ADAMDEC1 ADGRE2 ADGRE3 ADPRH AGAP2 AIF1 AIM2 AK9 AKNA ALCAM ALDH1A1 ALDH1A3 ALDH3B1 ALOX15 ALOX15B ALOX5 ALOX5AP ALPK1 ALX4 AMPD3 ANK1 ANKRD22 ANKRD29 ANO9 ANTXR2 ANXA1 ANXA11 ANXA13 ANXA4 ANXA5 AOAH AP1S2 APBB1IP APOBEC3G APOBEC3H APOBR APOC2 APOL1 APOL2 APOL3 APOL4 AQP3 ARAP1 ARAP2 ARHGAP10 ARHGAP15 ARHGAP18 ARHGAP25 ARHGAP26 ARHGAP30 ARHGAP31 ARHGAP4 ARHGAP45 ARHGDIB ARHGEF2 ARHGEF6 ARID5A ARL11 ARL6IP5 ARMH1 ARPC5 ARRB2 ARRDC5 ART4 ASB2 ASCL2 ATF5 ATF6B ATG16L2 ATG7 ATOX1 ATP1A4 ATP2A3 ATP2B3 ATP6V0C ATP6V0D2 ATP6V0E1 ATP6V1B2 B2M B3GALT2 B3GALT4 BATF BATF2 BAZ1A BCL11A BCL2 BCL2A1 BCL3 BCL6 BCL6B BEAN1 BEST1 BHLHE40 BHLHE41 BID BIN2 BIRC3 BMAL1 BMP2 BPI BTBD17 BTG1 BTK BTN2A2 BTN3A1 BTN3A2 BTN3A3 C11orf21 C16orf54 C19orf38 C1QA C1QB C1QC C1R C1S C1orf162 C1orf54 C2 C20orf96 C2CD2L C3 C3AR1 C4orf33 CA11 CACNA1F CACNA2D4 CACNG3 CALHM6 CAMK1 CAPG CAPN6 CARD16 CARD6 CARD8 CARD9 CASP1 CASP4 CASP5 CASS4 CAST CBLN3 CBR4 CCDC102B CCDC146 CCDC159 CCDC170 CCDC9B CCL1 CCL11 CCL13 CCL17 CCL18 CCL19 CCL2 CCL20 CCL21 CCL22 CCL3 CCL4 CCL5 CCND1 CCR1 CCR10 CCR5 CCR6 CCR7 CCRL2 CD14 CD1A CD1B CD1C CD1E CD2 CD226 CD247 CD274 CD28 CD300A CD300C CD300LB CD300LF CD302 CD37 CD3D CD3E CD4 CD40 CD40LG CD44 CD48 CD5 CD52 CD53 CD58 CD6 CD68 CD69 CD7 CD72 CD74 CD80 CD84 CD86 CD96 CD99 CDC42EP1 CDC42SE2 CDC50A CDK14 CDKN1A CEACAM21 CEACAM3 CEACAM4 CEBPA CEBPB CEBPD CERKL CETP CFB CFH CFP CH25H CHI3L1 CHIT1 CHST11 CIITA CIMAP1B CIRSR CISH CLCN5 CLEC10A CLEC12A CLEC2B CLEC4A CLEC4C CLEC4E CLEC7A CLIC2 CLIC6 CLIP4 CLYBL CMKLR1 CMTM7 CNGB3 COL6A1 COL6A3 COL6A5 COL8A2 COLEC12 CORO1B COTL1 COXFA4L3 CP CPA2 CPM CPNE7 CPPED1 CR1 CREG1 CRTAM CSF1R CSF2 CSF2RA CSF2RB CSF3 CSF3R CST3 CSTA CTBS CTLA4 CTSB CTSD CTSH CTSK CTSS CTSZ CXCL1 CXCL10 CXCL16 CXCL3 CXCL8 CXCL9 CXCR3 CXCR6 CXorf65 CYB561 CYB561A3 CYB5R4 CYBA CYBB CYGB CYLD CYP1B1 CYP26B1 CYP27A1 CYP27B1 CYP4F11 CYP4F22 CYP4V2 CYRIA CYSLTR2 CYTH1 CYTH4 CYTIP DAB2 DAPP1 DAZAP2 DAZL DBNDD2 DCAF4L1 DCANP1 DCSTAMP DDB2 DDO DEF6 DENND2D DGKG DHRS4L2 DHRS9 DHX58 DIO1 DIPK1A DLL1 DNAJC5B DNASE1L1 DNASE1L3 DNASE2 DNASE2B DOCK10 DOCK2 DOCK8 DOK2 DOK3 DPEP2 DPP4 DPP7 DPYD DRAM1 DRC12 DUSP10 DUSP29 DUSP5 DUSP6 EBI3 ECHDC1 EFHD2 EGFLAM EGLN3 EGR2 EHD1 EHF EIF4EBP3 ELF4 ELOVL1 EMILIN1 EML3 EMP3 EMX1 EPB41L3 ERAP2 ERP27 ESR1 ETV6 ETV7 EVI2A EVI2B EVL EXOC3L4 F7 FAAH FABP3 FADS1 FAM107B FAM110A FAM111A FAM20C FAM50B FAM8A1 FAS FBLN7 FBP1 FBP2 FBXO6 FCER1G FCGR1A FCGR2A FCHO2 FCHSD2 FCN1 FCRL6 FDX1 FDXACB1 FERMT3 FGD2 FGD3 FGF7 FGL2 FGR FHAD1 FHOD1 FILIP1L FKBP15 FKBP5 FLI1 FLT3 FLT3LG FMNL1 FMO1 FMO2 FMOD FNBP1 FOSL2 FOXF1 FOXP3 FPR3 FRMD4B FTH1 FTL FUOM FUT7 FXYD2 FYB1 G0S2 G6PD GAB3 GABARAP GADD45B GALM GARIN1B GASK1B GATA3 GBGT1 GBP1 GBP2 GBP3 GBP4 GBP5 GEM GFI1 GGT5 GGTA1 GIMAP1 GIMAP2 GIMAP4 GIMAP5 GIMAP6 GIMAP7 GIMAP8 GJA9 GJB2 GJD3 GK GLA GLIPR1 GLIPR2 GLRX GLRX2 GM2A GMFG GMIP GNA15 GNGT2 GNLY GNS GP1BA GPBAR1 GPC4 GPNMB GPR132 GPR141 GPR150 GPR155 GPR171 GPR18 GPR183 GPR31 GPR55 GPR65 GPR68 GPR84 GPR85 GPSM3 GRAMD1B GRAP GRAP2 GRIPAP1 GSAP GSDMD GSN GSTK1 GSTM4 GSTO1 GUCY1A1 GUCY1B1 GZMA GZMK GZMM HAAO HAGHL HAPLN3 HAVCR2 HBEGF HCK HCLS1 HCST HDAC10 HES2 HEXB HFE HIC1 HIVEP2 HIVEP3 HK3 HLA-A HLA-B HLA-DMA HLA-DMB HLA-DOA HLA-DOB HLA-DPA1 HLA-DPB1 HLA-DQA1 HLA-DQA2 HLA-DQB1 HLA-DQB2 HLA-DRA HLA-DRB1 HLA-E HLA-F HLX HNMT HOMEZ HOPX HOXC10 HOXC5 HPCAL1 HPGDS HPRT1 HRH4 HS6ST2 HSD11B1 HSD3B7 HSPB8 HTRA4 HVCN1 ICAM1 ICOS ID2 IDH2 IDO1 IDO2 IER3 IFI30 IFI35 IFIT2 IFITM2 IFNAR1 IFNGR1 IGFLR1 IGSF5 IGSF6 IKBKE IKZF1 IL10RA IL10RB IL11RA IL12B IL12RB1 IL13RA1 IL15 IL15RA IL16 IL18 IL18BP IL18R1 IL18RAP IL1A IL1B IL1R1 IL1R2 IL21R IL22RA2 IL23R IL26 IL27 IL27RA IL2RA IL2RG IL32 IL33 IL3RA IL4I1 IL7 IL7R INPP4B INPP5D INSIG1 INSM1 INTS6L IQCF5 IRAK2 IRAK3 IRF1 IRF2 IRF5 IRF8 IRGM ISL2 ISLR2 ITGAL ITGAM ITGAX ITGB2 ITIH1 ITIH5 ITK ITM2B ITPKA ITPKB ITPR1 JAK1 JAK2 JAK3 JAML JUN JUNB KBTBD3 KCNAB2 KCNE1 KCNE3 KCNJ10 KCNJ2 KCNMA1 KCNMB1 KCNN4 KCNQ1 KCTD11 KCTD12 KEL KIAA0930 KIAA1755 KIFC3 KLHDC7B KLHDC8B KLHL6 KLRB1 KLRF1 KLRG1 KMO KRT36 KYAT3 KYNU LACC1 LAIR1 LAMP3 LAMP5 LAMTOR3 LAP3 LAPTM5 LAT2 LCK LCNL1 LCP2 LDHD LDLRAD4 LEF1 LGALS1 LGALS2 LGALS3 LGALS3BP LGALS9 LGALS9C LHFPL2 LHX2 LILRA1 LILRA2 LILRA6 LILRB1 LILRB2 LILRB3 LILRB4 LIMD2 LIPA LIPG LITAF LONRF3 LPAR1 LPCAT2 LPL LPXN LRCH1 LRG1 LRMDA LRRC25 LRRC4 LRRC8C LRRFIP1 LRRK2 LSP1 LST1 LTA LTA4H LTB LY6K LY75 LY86 LY9 LY96 LYL1 LYSMD2 LYZ MACROH2A1 MADCAM1 MADD MAFF MAML2 MAN2B1 MAN2B2 MAP1LC3B MAP3K11 MAP7D1 MAPK11 MAPK12 MAPKAPK3 MARCKS MAX MBD2 MBNL1 MBNL3 MCHR1 MCOLN2 MCTP1 MDFIC MED12 MEIS2 MEP1A METRNL MFNG MGAT1 MGST2 MICAL1 MILR1 MITF MKNK1 MLKL MLLT3 MLPH MMAA MMP1 MMP12 MMP14 MMP25 MMP9 MNDA MOB3A MOB3C MPEG1 MPP1 MR1 MRC1 MREG MS4A12 MSANTD4 MSL3 MSN MSRA MTA2 MVP MYBPH MYD88 MYO18A MYO1C MYO1F MYOF MYOM2 N4BP2L1 NAA60 NAAA NAALADL1 NABP1 NADSYN1 NAGA NAGS NBL1 NCF1 NCF2 NCF4 NCKAP1L NCR3 NDUFAF1 NECAP2 NEK6 NEURL3 NFAM1 NFATC1 NFKBIE NFKBIZ NHERF1 NIBAN1 NINJ1 NLRC3 NLRC4 NLRP1 NLRP3 NME8 NMRK1 NNMT NOD2 NOG NPL NQO1 NR1H3 NR3C1 NRN1 NRP1 NRP2 NTNG2 NUPR1 NUTM2F OAF OARD1 OAS1 OGFRL1 OPN3 OPTN OR52N4 ORAI3 ORM1 OSCAR OSGIN1 OSM OSTF1 OTULINL P2RX5 P2RX7 P2RY12 P2RY13 P2RY14 P2RY6 P2RY8 PADI2 PAG1 PANX1 PAPLN PARP10 PARP12 PARP8 PARVB PARVG PASD1 PATL2 PCK2 PDCD1LG2 PDE6G PDGFB PDLIM3 PEA15 PEAK1 PEAK3 PHC2 PHLDA2 PHYKPL PICALM PIGR PIH1D2 PIK3AP1 PIK3CD PIK3IP1 PIK3R6 PILRA PIPOX PKNOX2 PLA2G2D PLA2G4A PLA2G4C PLA2G7 PLAAT4 PLAU PLAUR PLCB2 PLCB4 PLCL1 PLCL2 PLEK PLEK2 PLEKHA2 PLEKHF1 PLEKHG3 PLEKHO1 PLEKHO2 PLK3 PLXDC2 PNMA2 PNPLA1 PNPLA7 PODXL POLD4 POLR3GL POPDC2 PPFIBP2 PPM1M PPP1R18 PPP1R3G PPP1R9B PPP2R2B PPT1 PRAM1 PRCP PRDM8 PRICKLE3 PRKCB PRKCD PRRX1 PRXL2B PSMB10 PSMB8 PSMB9 PSME1 PSME2 PSTPIP1 PSTPIP2 PTCRA PTGDS PTGER2 PTGER4 PTGES PTGFR PTGIR PTGS1 PTGS2 PTHLH PTK2B PTK6 PTPN22 PTPN7 PTPRC PTPRCAP PTPRE PTPRJ PTPRN2 PTPRO PWWP2B PXT1 PYHIN1 QPCT RAB17 RAB20 RAB27B RAB31 RAB33A RAB37 RABL3 RAC2 RALB RAP1GDS1 RARRES1 RARRES2 RASA3 RASAL3 RASGEF1B RASGRF1 RASGRP1 RASGRP2 RASL12 RASSF2 RASSF4 RASSF5 RBM44 RBP5 RCSD1 RD3 RELA RELB RELL2 RELT RENBP RFTN1 RFX6 RGL1 RGL4 RGS18 RHBDL2 RHO RHOG RHOQ RHOXF2B RILP RILPL2 RIMBP3 RIMBP3C RIN1 RIN3 RIPK1 RIPK2 RIPK3 RIPOR1 RIPOR2 RIPOR3 RND3 RNF13 RNF130 RNF144B RNF149 RNF207 RNF212 ROM1 ROR2 RORC RP1L1 RPS6KA1 RRAGD RRAS RTP4 RUNX3 RWDD2B S100A3 S100A4 S100A6 S100B S1PR4 SAMD10 SAMD3 SAMD4A SAMD9 SAMD9L SAMSN1 SASH3 SCARB1 SCARF1 SCD5 SCIMP SCML1 SCML4 SCPEP1 SDHD SEC14L3 SEC31B SECTM1 SELL SELPLG SERPINA1 SERPINB1 SERPINB8 SERPINF1 SERPINF2 SERPING1 SETD7 SFXN3 SH2D2A SH2D3C SH3BGRL SH3BGRL3 SH3BP5 SH3TC1 SHTN1 SIAE SIDT1 SIGLEC1 SIGLEC10 SIGLEC12 SIGLEC15 SIGLEC7 SIGLEC9 SIPA1 SIRPA SIRPB1 SIRPB2 SIT1 SKAP1 SKAP2 SLA SLA2 SLAMF1 SLAMF7 SLAMF8 SLC12A7 SLC15A3 SLC18A1 SLC1A3 SLC20A1 SLC22A16 SLC22A3 SLC24A4 SLC25A45 SLC29A3 SLC2A5 SLC2A6 SLC2A9 SLC31A2 SLC37A2 SLC38A11 SLC38A6 SLC41A2 SLC43A2 SLC43A3 SLC46A3 SLC47A1 SLC49A3 SLC4A10 SLC51A SLC67A1 SLC6A12 SLC7A7 SLC7A8 SLC8A1 SLC9A6 SLC9A9 SLCO2B1 SMAP2 SMCO4 SMIM3 SNTB1 SNX10 SNX20 SNX33 SOCS1 SOCS3 SOD2 SOD3 SP100 SP110 SP140 SP140L SP7 SPA17 SPAG8 SPATA12 SPATA31C1 SPATC1 SPATC1L SPATS1 SPHK1 SPI1 SPMIP9 SPN SPNS3 SPOCK2 SPTA1 SQOR SQSTM1 SRC SRGN SRPX2 SRXN1 SSH3 ST18 ST3GAL5 ST3GAL6 STAC STAP1 STAT1 STAT3 STAT4 STAT5A STAT6 STING1 STK26 STX11 STX4 STX7 STX8 SULF2 SULT1C2 SUSD6 SYP SYTL1 SYTL3 TAFA1 TAFA3 TAGAP TAGLN2 TANK TAP1 TAP2 TAPBP TASL TBC1D10C TBC1D2 TBC1D9 TBX21 TBXAS1 TCAF2 TCEAL3 TCIRG1 TDO2 TDRD10 TERF2IP TESPA1 TFE3 TFEB TFEC TFRC TGFA TGFB1 TGFBI TGM2 TH THEMIS THEMIS2 THY1 THYN1 TICAM1 TICAM2 TIFA TIFAB TIMP1 TIPARP TIPE2 TLNRD1 TLR1 TLR2 TLR4 TLR5 TLR8 TM4SF19 TMC6 TMC8 TMCO4 TMEM119 TMEM126B TMEM138 TMEM140 TMEM150B TMEM156 TMEM163 TMEM167B TMEM176A TMEM176B TMEM179B TMEM217 TMEM229B TMEM243 TMEM255A TMEM273 TMEM45B TMEM53 TMEM71 TMIGD2 TMPRSS3 TMSB10 TNC TNF TNFAIP2 TNFAIP3 TNFAIP6 TNFAIP8 TNFRSF10B TNFRSF14 TNFRSF18 TNFRSF1B TNFRSF4 TNFSF10 TNFSF12 TNFSF12-TNFSF13 TNFSF13 TNFSF13B TNFSF14 TNFSF15 TNFSF8 TNIK TNIP1 TNIP3 TNNI2 TOR4A TP53I11 TP63 TPK1 TPMT TRABD2A TRADD TRAF1 TRAF3IP3 TRARG1 TRAT1 TRERF1 TREX1 TRIB1 TRIM22 TRIM4 TRIM47 TRIM62 TRIM67 TRIP4 TRPC3 TRPM2 TRPV2 TSC22D3 TSPAN32 TSPAN33 TSPAN4 TSPO TSPOAP1 TSPY1 TSPY2 TSPY3 TUBA3C TUBA4A TUBAL3 TWF2 TXLNB TXNIP TYMP TYROBP UBA7 UBASH3A UBASH3B UBD UBE2F UBE2G2 UBE2L6 UBL4B UBXN11 UCP2 UNC13D USB1 USP3 UTS2B VAMP5 VAMP8 VASN VCAM1 VDR VEGFB VMO1 VNN1 VNN2 VOPP1 VPS11 VPS26B VSIG2 VSIR VSTM1 VWA5A WAS WDFY4 WDR7 WIPF1 WNT10A XPNPEP1 XPNPEP2 ZAP70 ZC3H12A ZC3H12C ZCCHC2 ZDHHC14 ZEB2 ZFP36L1 ZFYVE16 ZG16B ZMYND10 ZMYND15 ZNF25 ZNF385A ZNF438 ZNF804A ZNF831

Column: NIHMS977848-supplement-6.xlsx-Group1_Seminoma_to_Group2_Semin-Unnamed_10
Caption: we defined a ranked series of miRNAs that distinguish seminoma, EC, and other NSGCTs (**Table S5**)
Genes (896): AACS AADAT AASS ABCC8 ABCD4 ACADL ACBD7 ACP7 ACSL3 ACTN3 ADAMTS16 ADAMTS7 ADGRG2 ADGRL2 ADORA2B ADRA2C ADSS1 AFF2 AHCYL2 AIRE AKAP1 AKR1E2 ALG10 ALG10B ALPG ALX1 AMER3 ANGPTL4 ANKRD35 ANKRD52 ANO2 AP1M2 APEX1 APLP1 ARFGEF3 ARHGAP8 ARHGDIG ARHGEF16 ARMC1 ARMH4 ARSI AS3MT ASPG ASXL3 ATAD3A ATCAY ATL2 ATN1 ATOH7 ATP12A ATP1A3 ATP2C1 ATRNL1 AXIN2 AZIN1 B3GALT1 B4GALNT4 BAMBI BCAM BCL2L10 BCL9 BDNF BEND6 BEX2 BEX3 BICD1 BNC2 BPNT2 BRD3 BRF2 BRSK1 BTBD2 BZW2 C12orf56 C12orf57 C17orf107 C19orf33 C1QTNF4 C1orf210 C2CD5 C2orf72 CA2 CABLES1 CABP1 CACHD1 CACNA1D CACNA2D1 CACNA2D2 CACNB2 CACNB3 CACNG4 CACNG7 CADM2 CALB1 CAMK2A CAMKMT CAMSAP3 CARM1 CASKIN1 CASKIN2 CATSPERT CBARP CBFA2T2 CBLC CCDC152 CCDC172 CCDC184 CCDC39 CCDC63 CCDC74B CCDC8 CCKBR CCNC CCNE1 CCT2 CD109 CD2AP CDC42BPG CDC42EP4 CDC45 CDC50B CDCP1 CDH1 CDH4 CDK5R2 CDR2L CEACAM6 CECR2 CELF3 CELF5 CEP78 CERS2 CFAP47 CFAP95 CFC1B CGN CGNL1 CHAF1B CHDH CHGA CHML CHMP4C CHST2 CHST8 CIART CIMIP5 CIP2A CLCN1 CLDN12 CLDN3 CNFN CNIH4 CNMD CNPY2 CNR2 CNTNAP2 CNTNAP3 CNTNAP5 COCH COL11A1 COL23A1 CPS1 CRB3 CRIPTO CRISPLD1 CRPPA CRTAC1 CS CTNNA2 CTPS2 CTSE CYP2F1 CYS1 DACT1 DACT2 DACT3 DBNDD1 DBR1 DCBLD2 DCTN2 DDN DDT DDX25 DDX47 DENR DHX57 DKK1 DLG3 DLGAP1 DLX3 DMBX1 DMD DMGDH DMRT2 DMWD DNAJC22 DNER DNM3 DNMT3A DNMT3B DNMT3L DOCK6 DOK5 DOT1L DPPA4 DPY19L2 DRC11 DSC2 DSP DTL DTX3 DUS3L DUSP16 DYSF DZIP1 E2F5 E2F7 EBF2 ECT2 EDIL3 EEF1A2 EFCAB10 EFEMP1 EFNA2 EFR3B EGFR EIF4EBP2 ELFN1 ELFN2 EML1 EML5 ENO2 ENPP1 ENPP5 EPCAM EPHA8 EPHX3 ERC2 ERICH5 ERO1B ESPNL ESYT3 EVI5L EXO1 EXPH5 F11R F2RL1 FA2H FAM171A1 FAM171B FAM181B FAM184A FAM90A1 FAM9B FAT3 FBLL1 FBXL20 FBXO36 FBXO43 FGD4 FGFR2 FGG FGL1 FHDC1 FHIP2B FIGNL2 FKBP4 FKRP FLG FLVCR1 FN3K FNDC4 FNTA FOXE3 FOXM1 FRAS1 FRMD6 FRMPD4 FRS2 FRY FTHL17 FUT1 FZD8 GABBR2 GABRQ GALNT14 GALNTL6 GARIN5B GCGR GCM2 GDF3 GFPT1 GFRA1 GGH GGT7 GINS1 GIPC2 GJA1 GK5 GLRB GLS2 GLT1D1 GMPS GNAO1 GNAZ GNB3 GNG4 GPAM GPATCH1 GPHN GPLD1 GPR153 GPR158 GPR173 GPR19 GPR27 GPR6 GPRASP2 GPRC5A GPRIN2 GREM2 GRHL1 GRHL2 GRIA1 GRID2 GRIN2D GRIP1 GRIP2 GSK3A GTF2IRD1 GTF3C2 GTPBP3 GYS1 GYS2 HACD1 HAND1 HAPLN4 HCAR1 HECW2 HIC2 HIF3A HIP1 HJV HMGB3 HOMER1 HOXB13 HPN HTR1D HYCC1 ICMT IFNLR1 IGSF1 ILF3 INAVA INPP5J INSM2 INSR INSYN1 IQGAP3 IQSEC2 IRF6 IRS1 IRX1 IRX2 IRX6 ISL1 ISM1 ITM2C JPH3 KCNA6 KCNB1 KCND2 KCNG1 KCNG3 KCNH1 KCNJ14 KCNJ6 KCNK1 KCNK12 KCNK13 KCNN1 KCNN2 KCTD15 KDF1 KDM4A KDM4B KDM6A KHDC1 KHDC1L KHDC3L KHSRP KIAA1549L KIAA1586 KIAA1671 KICS2 KIF21A KIF23 KIF3C KIF4A KIF5A KIRREL2 KLB KLC3 KLF17 KLF4 KLHDC2 KLHDC9 KLK13 KLK2 KMT5C KRAS KREMEN1 KREMEN2 KRT7 LAMA1 LAMC2 LAPTM4B LARP4 LARP6 LGR4 LHFPL3 LHFPL4 LHX8 LIN28B LINGO1 LMNB2 LMO4 LMTK3 LONRF1 LPAR3 LRFN1 LRFN3 LRP11 LRP1B LRP6 LRRC34 LRRC4B LRRC59 LRRC8E LRRCC1 LRRN4 LRRTM1 LRRTM4 LUZP2 LVRN LYPLA1 LYSMD1 MAGEB2 MAL2 MAN1C1 MANEAL MAP3K10 MAP4K3 MAP7 MAPK4 MAPRE3 MARVELD3 MATN3 MBOAT2 MCTS2 MEGF10 MEIS3 MELTF MEX3D MFAP3L MGST1 MICU3 MINAR1 MKRN3 MMD MON2 MPP3 MRPL33 MRPS35 MSH6 MT1G MT1H MT1M MTA3 MTARC1 MTFR1 MTHFD1L MTMR7 MYBL2 MYBPHL MYH10 MYL6B MYLIP MYO3A MYO5C MYOCD MYOZ3 NACC1 NALF1 NANOG NAV3 NCAN NCR1 NEFH NELL1 NETO2 NEUROG1 NF2 NGEF NHSL3 NINL NKAIN1 NLGN4X NLRP11 NLRP12 NLRP2 NLRP7 NMT2 NOL10 NOS1 NOTO NPAS1 NR0B1 NR2F6 NRXN1 NSUN5 NT5DC2 NTF3 NUAK1 NUDT4 NUMBL NYAP1 NYNRIN ODAD2 OLAH OLFM2 ONECUT2 OR7D4 OR7E24 OVOL2 PABPC1L2B PABPC4L PAH PANK1 PAQR5 PATJ PBX1 PBX3 PCBP2 PCDH20 PCDH7 PCDH9 PCDHA1 PCDHA3 PCDHGC4 PCOLCE2 PDGFA PDIA2 PEG10 PEG3 PEX1 PEX5 PFKL PGCKA1 PHB2 PHC1 PIM2 PITPNM2 PKD1L1 PKN3 PKP3 PLA2G10 PLAAT1 PLAG1 PLCXD1 PLEKHA8 PLEKHG6 PLP1 PLPP1 PLPPR3 PNPLA5 POGK POGLUT2 POLQ POLR1F POM121 POMC POU3F2 POU5F1 POU5F1B PPFIA3 PPFIBP1 PPL PPM1G PPP1R1A PPP1R9A PPP2R2C PPP4R4 PRDM14 PRDX2 PRKAB2 PRKACG PRLR PRMT8 PROKR2 PROM2 PRR14L PRSS50 PRSS8 PRUNE2 PSKH2 PSME4 PTAR1 PTGFRN PTPN20 PTPRM PTPRN PURG PVR PYGO1 R3HDM2 RAB15 RAB25 RAB3D RAB40A RAB40AL RAB6C RAD51AP1 RALGPS2 RAP1GAP RASD1 RASEF RBFOX3 RBPMS REEP1 REEP2 RELN REPS1 RFX2 RGCC RGS11 RGS7 RGS7BP RGS8 RHPN2 RIMKLB RIMS2 RNASEH2A RND2 RNF125 ROBO2 RPA4 RPL36A RPL3L RPS5 RPS6KL1 RRP9 RSPO4 RTKN RTN4R RUSC1 RYR1 S100A1 SACK1B SALL3 SALL4 SAMD1 SAMD5 SCAND3 SCARA3 SCGB3A2 SCN8A SDK2 SDR42E1 SEC61G SELENOI SELENON SELENOV SEMA3E SEMA4C SEMA6A SEPHS1 SERP2 SERPINB12 SERPINB5 SETD1B SEZ6L2 SGSM1 SH3BP4 SH3GL3 SHANK3 SHROOM1 SIAH3 SINHCAF SIPA1L3 SLC10A4 SLC16A1 SLC16A8 SLC19A1 SLC19A3 SLC1A6 SLC25A18 SLC25A44 SLC35F1 SLC39A10 SLC39A4 SLC44A1 SLC4A3 SLC4A8 SLC5A11 SLC6A11 SLC6A20 SLC6A5 SLC7A10 SLC9A4 SLCO1B3 SLIT1 SLITRK1 SMARCA4 SMARCB1 SMOX SNAP91 SNCB SNRPE SNURF SNX27 SOCS4 SOCS6 SOSTDC1 SOX4 SPACA1 SPAG1 SPIRE2 SPMIP5 SPSB2 SPSB4 SPTSSA SRGAP1 SRRM3 SRSF12 ST6GALNAC5 ST8SIA2 STAC2 STK35 STK38L STOX2 STYK1 SUCO SVEP1 SYN3 SYT1 SYT13 SYT14 SYT17 SYT3 SYT6 SYT9 TAFA4 TAFA5 TAL2 TAS2R31 TBC1D23 TBC1D32 TBXA2R TCEA1 TCEAL9 TCF19 TDRD12 TENM2 TENT5B TET1 TFAP2C TFDP2 THOC2 THUMPD3 TIAM2 TMEFF2 TMEM125 TMEM132D TMEM144 TMEM151B TMEM179 TMEM184B TMEM200C TMEM38B TMEM82 TMPO TMPRSS4 TMT1B TMTC1 TMTC3 TNNC2 TNNI1 TNRC6B TONSL TOP1MT TOP3B TOX2 TPD52 TRH TRIM28 TRIM58 TRIM61 TRMT9B TSC22D1 TSPAN18 TTC9B TUBA1A TUBA1C TULP2 UCHL3 UGT2B15 UGT3A1 ULBP2 ULK1 UNC13A UPF1 URGCP VASH2 VAV2 VGF VGLL4 VPS25 VPS37A VSIG10 VSNL1 VSTM2A VWDE WASF3 WASL WDR72 WEE1 WIPF3 WSCD1 XKR4 XKR6 XYLT1 YEATS4 YTHDF3 YY1AP1 ZBTB10 ZBTB18 ZBTB7C ZDHHC15 ZFHX4 ZFP57 ZFR2 ZFYVE9 ZHX1 ZIK1 ZKSCAN3 ZMYM3 ZNF100 ZNF112 ZNF114 ZNF117 ZNF146 ZNF154 ZNF180 ZNF222 ZNF223 ZNF233 ZNF234 ZNF253 ZNF256 ZNF257 ZNF284 ZNF320 ZNF324B ZNF384 ZNF395 ZNF418 ZNF423 ZNF429 ZNF486 ZNF490 ZNF491 ZNF536 ZNF543 ZNF552 ZNF557 ZNF586 ZNF607 ZNF608 ZNF620 ZNF625 ZNF626 ZNF648 ZNF662 ZNF667 ZNF676 ZNF695 ZNF70 ZNF714 ZNF717 ZNF74 ZNF749 ZNF814 ZNF883 ZSCAN22 ZSCAN5B

Column: NIHMS977848-supplement-6.xlsx-Group1_Seminoma_to_Group2_Semin-Unnamed_22; NIHMS977848-supplement-6.xlsx-Group1_Seminoma_to_Group2_Semin-Unnamed_57; NIHMS977848-supplement-6.xlsx-Group1_Seminoma_to_Group2_Semin-Unnamed_369
Caption: we defined a ranked series of miRNAs that distinguish seminoma, EC, and other NSGCTs (**Table S5**)
Genes (931): ABCA6 ABCA9 ABCC3 ABI3 ABI3BP ACAP1 ACCS ACO1 ACP2 ACP5 ACSL1 ACSL5 ACSM5 ACSS1 ACVRL1 ADAM12 ADAMDEC1 ADGRE2 ADGRE3 ADPRH AIF1 AIM2 ALCAM ALDH1A1 ALDH1A3 ALDH3B1 ALOX15 ALOX15B ALOX5 ALOX5AP ALPK1 ALX4 AMPD3 ANK1 ANKRD22 ANO9 ANTXR2 ANXA1 ANXA11 ANXA13 AOAH AP1S2 APBB1IP APOBR APOC2 APOL1 APOL2 APOL3 APOL4 AQP3 ARAP1 ARAP2 ARHGAP15 ARHGAP18 ARHGAP25 ARHGAP30 ARHGAP31 ARHGDIB ARHGEF6 ARL11 ARL6IP5 ARMH1 ARRDC5 ART4 ASCL2 ATG16L2 ATP1A4 ATP2A3 ATP2B3 ATP6V0D2 B2M B3GALT2 B3GALT4 BATF BCL2 BCL2A1 BCL6B BEAN1 BEST1 BHLHE41 BIN2 BIRC3 BPI BTBD17 BTK BTN3A2 C11orf21 C16orf54 C19orf38 C1QA C1QB C1S C1orf162 C1orf54 C2 C20orf96 C3 C3AR1 CA11 CACNA1F CACNA2D4 CACNG3 CAPG CAPN6 CARD16 CARD6 CARD9 CASP1 CASP4 CASP5 CASS4 CAST CBLN3 CCDC102B CCDC159 CCDC170 CCDC9B CCL1 CCL11 CCL13 CCL17 CCL18 CCL19 CCL2 CCL20 CCL22 CCL3 CCL4 CCL5 CCND1 CCR1 CCR5 CCR6 CCR7 CCRL2 CD14 CD1A CD1B CD1C CD1E CD2 CD226 CD247 CD274 CD28 CD300A CD300C CD300LF CD37 CD3D CD3E CD4 CD40 CD40LG CD44 CD48 CD5 CD52 CD53 CD58 CD6 CD68 CD69 CD74 CD80 CD84 CD86 CD96 CDKN1A CEACAM21 CEACAM3 CEACAM4 CEBPA CEBPB CERKL CETP CFB CFP CH25H CHI3L1 CHIT1 CHST11 CIITA CIMAP1B CIRSR CISH CLCN5 CLEC10A CLEC12A CLEC2B CLEC4A CLEC4C CLEC4E CLEC7A CLIC2 CLIC6 CLIP4 CLYBL CMKLR1 CNGB3 COL6A1 COL6A3 COL8A2 COLEC12 COTL1 COXFA4L3 CP CPA2 CPM CPNE7 CR1 CRTAM CSF1R CSF2 CSF2RA CSF2RB CSF3 CSF3R CSTA CTLA4 CTSB CTSD CTSH CTSK CTSS CTSZ CXCL1 CXCL10 CXCL16 CXCL3 CXCL8 CXCL9 CXCR6 CXorf65 CYB561A3 CYBA CYBB CYP1B1 CYP27A1 CYP27B1 CYP4F11 CYP4F22 CYSLTR2 CYTH4 CYTIP DAB2 DAPP1 DAZL DBNDD2 DCAF4L1 DCANP1 DCSTAMP DDO DENND2D DGKG DHRS9 DIO1 DLL1 DNAJC5B DNASE1L1 DNASE1L3 DNASE2B DOCK10 DOCK8 DOK2 DOK3 DPEP2 DPP4 DPP7 DPYD DRAM1 DRC12 DUSP29 DUSP6 EBI3 EFHD2 EGLN3 EGR2 EHF ELF4 EMILIN1 EMX1 EPB41L3 ERAP2 ERP27 ETV7 EVI2A EVI2B F7 FAAH FADS1 FAM111A FAM20C FAS FBLN7 FBP1 FBP2 FCER1G FCGR1A FCGR2A FCHO2 FCN1 FCRL6 FERMT3 FGD2 FGF7 FGL2 FGR FHAD1 FKBP5 FLI1 FLT3 FLT3LG FMNL1 FMO1 FMO2 FMOD FOXF1 FOXP3 FPR3 FTH1 FTL FUT7 FXYD2 FYB1 G0S2 GAB3 GARIN1B GASK1B GATA3 GBGT1 GBP1 GBP2 GBP3 GBP4 GBP5 GGT5 GGTA1 GIMAP1 GIMAP2 GIMAP4 GIMAP5 GIMAP6 GIMAP7 GIMAP8 GJB2 GLA GLIPR1 GLRX GM2A GMFG GNA15 GNGT2 GNLY GP1BA GPC4 GPNMB GPR141 GPR150 GPR171 GPR183 GPR31 GPR65 GPR68 GPR84 GPR85 GPSM3 GRAMD1B GRAP2 GSAP GSN GSTK1 GUCY1A1 GZMA GZMK GZMM HAAO HAGHL HAPLN3 HAVCR2 HBEGF HCK HCLS1 HCST HES2 HEXB HFE HIC1 HK3 HLA-A HLA-B HLA-DMA HLA-DMB HLA-DOA HLA-DPA1 HLA-DPB1 HLA-DQA1 HLA-DQA2 HLA-DQB1 HLA-DQB2 HLA-DRA HLA-DRB1 HLA-F HLX HNMT HOXC10 HOXC5 HPGDS HPRT1 HRH4 HS6ST2 HSD11B1 HSD3B7 HTRA4 HVCN1 ICAM1 ID2 IDO1 IDO2 IFI30 IFIT2 IFNGR1 IGSF5 IGSF6 IKBKE IKZF1 IL10RA IL12B IL12RB1 IL13RA1 IL15 IL15RA IL18 IL18BP IL18R1 IL18RAP IL1A IL1B IL1R1 IL1R2 IL21R IL22RA2 IL23R IL26 IL27 IL2RA IL2RG IL32 IL33 IL3RA IL4I1 IL7 IL7R INSM1 IQCF5 IRAK2 IRAK3 IRF1 IRF2 IRF5 IRGM ISL2 ISLR2 ITGAL ITGAM ITGAX ITGB2 ITIH1 ITIH5 ITPKA JAK3 JAML JUN JUNB KCNAB2 KCNE1 KCNE3 KCNJ10 KCNJ2 KCNMA1 KCNMB1 KCNN4 KCNQ1 KEL KIAA1755 KIFC3 KLHDC7B KLHL6 KLRB1 KLRF1 KMO KRT36 KYNU LAIR1 LAMP3 LAMP5 LAPTM5 LCK LCP2 LDHD LEF1 LGALS2 LGALS3 LGALS9 LHX2 LILRA1 LILRA2 LILRA6 LILRB1 LILRB2 LILRB3 LILRB4 LIMD2 LIPA LIPG LITAF LONRF3 LPAR1 LPCAT2 LPL LPXN LRG1 LRMDA LRRC25 LRRC4 LRRK2 LSP1 LST1 LTA LTB LY6K LY86 LY9 LY96 LYZ MACROH2A1 MADCAM1 MAFF MAML2 MAPK11 MBNL1 MBNL3 MCHR1 MCOLN2 MCTP1 MDFIC MEIS2 MEP1A MGST2 MILR1 MITF MLKL MLPH MMP1 MMP12 MMP14 MMP25 MMP9 MNDA MOB3C MPEG1 MR1 MRC1 MREG MYBPH MYO18A MYO1F MYOF MYOM2 N4BP2L1 NAAA NCF2 NCF4 NCKAP1L NCR3 NEURL3 NFAM1 NFATC1 NFKBIE NIBAN1 NINJ1 NLRC4 NLRP1 NLRP3 NME8 NNMT NOD2 NOG NPL NQO1 NR1H3 NRN1 NUPR1 NUTM2F OGFRL1 OPN3 OR52N4 ORAI3 ORM1 OSCAR OSGIN1 OSM P2RX7 P2RY12 P2RY13 P2RY14 P2RY6 PADI2 PAPLN PARP8 PARVB PARVG PASD1 PATL2 PDCD1LG2 PDGFB PEA15 PIGR PIK3AP1 PIK3IP1 PIK3R6 PILRA PLA2G2D PLA2G4A PLA2G4C PLA2G7 PLAAT4 PLAUR PLCB2 PLCL1 PLEK PLEK2 PLXDC2 PNMA2 PNPLA1 PNPLA7 PODXL POPDC2 PPFIBP2 PPP1R3G PPP2R2B PRAM1 PRDM8 PRICKLE3 PRKCB PRKCD PRRX1 PRXL2B PSMB10 PSMB8 PSMB9 PSTPIP1 PSTPIP2 PTCRA PTGDS PTGER2 PTGER4 PTGES PTGFR PTGIR PTGS1 PTHLH PTK6 PTPN22 PTPN7 PTPRC PTPRE PTPRO PWWP2B PXT1 PYHIN1 RAB20 RAB27B RAC2 RARRES1 RASA3 RASAL3 RASGEF1B RASGRF1 RASGRP1 RASGRP2 RASSF4 RASSF5 RBM44 RCSD1 RD3 RELB RENBP RGL4 RGS18 RHBDL2 RHO RHOXF2B RILP RILPL2 RIMBP3C RIN1 RIPK3 RIPOR1 RIPOR2 RIPOR3 RND3 RNF144B RNF207 RNF212 ROR2 RORC RP1L1 RRAGD RRAS S100A3 S100A4 S100A6 S100B S1PR4 SAMD10 SAMD3 SAMD4A SASH3 SCARF1 SCIMP SCML1 SCML4 SEC14L3 SECTM1 SELL SELPLG SERPINA1 SERPINB1 SERPINB8 SERPINF2 SERPING1 SFXN3 SH3BGRL SH3BGRL3 SH3TC1 SIGLEC1 SIGLEC10 SIGLEC12 SIGLEC15 SIGLEC7 SIGLEC9 SIRPA SIRPB1 SIRPB2 SIT1 SKAP1 SLA SLAMF1 SLAMF7 SLAMF8 SLC15A3 SLC18A1 SLC1A3 SLC22A16 SLC22A3 SLC25A45 SLC2A5 SLC2A6 SLC2A9 SLC31A2 SLC37A2 SLC38A6 SLC41A2 SLC46A3 SLC47A1 SLC49A3 SLC4A10 SLC67A1 SLC6A12 SLC7A7 SLC7A8 SLC8A1 SLC9A6 SLC9A9 SLCO2B1 SMAP2 SMIM10 SMIM3 SNTB1 SNX20 SOCS3 SOD2 SP100 SP110 SP140L SP7 SPAG8 SPATA12 SPATC1 SPATS1 SPI1 SPMIP9 SPN SPNS3 SPOCK2 SPTA1 SQOR SQSTM1 SRC SRGN SRPX2 ST18 ST3GAL5 ST3GAL6 STAC STAT4 STAT5A STK26 STX11 SULF2 SULT1C2 SYP TAFA1 TAFA3 TAGAP TAPBP TASL TBC1D10C TBC1D2 TBC1D9 TBXAS1 TCIRG1 TDO2 TDRD10 TESPA1 TFEB TFEC TGFA TGFBI TGM2 TH THEMIS THEMIS2 TICAM1 TIFAB TIMP1 TIPE2 TLR1 TLR2 TLR5 TLR8 TM4SF19 TMC8 TMCO4 TMEM119 TMEM138 TMEM150B TMEM163 TMEM176A TMEM176B TMEM255A TMEM273 TMEM45B TMEM71 TMIGD2 TMPRSS3 TNC TNF TNFAIP2 TNFAIP3 TNFAIP6 TNFAIP8 TNFRSF14 TNFRSF18 TNFRSF1B TNFRSF4 TNFSF10 TNFSF12 TNFSF12-TNFSF13 TNFSF13 TNFSF13B TNFSF14 TNFSF15 TNFSF8 TNIK TNNI2 TOR4A TP63 TPMT TRABD2A TRAF1 TRAF3IP3 TRARG1 TRAT1 TRERF1 TRIM47 TRIM67 TRPC3 TRPM2 TRPV2 TSC22D3 TSPAN32 TSPAN33 TSPO TSPY1 TSPY2 TUBA3C TUBAL3 TYMP TYROBP UBA7 UBASH3A UBASH3B UBD UBL4B UTS2B VAMP5 VASN VCAM1 VDR VMO1 VNN1 VNN2 VSIG2 VSIR VSTM1 WAS WDFY4 WIPF1 WNT10A XPNPEP2 ZDHHC14 ZEB2 ZG16B ZMYND10 ZMYND15 ZNF385A ZNF438 ZNF804A ZNF831

Column: NIHMS977848-supplement-6.xlsx-Group1_Seminoma_to_Group2_Semin-Unnamed_161
Caption: we defined a ranked series of miRNAs that distinguish seminoma, EC, and other NSGCTs (**Table S5**)
Genes (932): ABCA6 ABCA9 ABCC3 ABI3 ABI3BP ACAP1 ACCS ACO1 ACP2 ACP5 ACSL1 ACSL5 ACSM5 ACSS1 ACVRL1 ADAM12 ADAMDEC1 ADGRE2 ADGRE3 ADPRH AIF1 AIM2 ALCAM ALDH1A1 ALDH1A3 ALDH3B1 ALOX15 ALOX15B ALOX5 ALOX5AP ALPK1 ALX4 AMPD3 ANK1 ANKRD22 ANO9 ANTXR2 ANXA1 ANXA11 ANXA13 AOAH AP1S2 APBB1IP APOBR APOC2 APOL1 APOL2 APOL3 APOL4 AQP3 ARAP1 ARAP2 ARHGAP15 ARHGAP18 ARHGAP25 ARHGAP30 ARHGAP31 ARHGDIB ARHGEF6 ARL11 ARL6IP5 ARMH1 ARRDC5 ART4 ASCL2 ATG16L2 ATP1A4 ATP2A3 ATP2B3 ATP6V0D2 B2M B3GALT2 B3GALT4 BATF BCL2 BCL2A1 BCL6B BEAN1 BEST1 BHLHE41 BIN2 BIRC3 BPI BTBD17 BTK BTN3A2 C11orf21 C16orf54 C19orf38 C1QA C1QB C1S C1orf162 C1orf54 C2 C20orf96 C3 C3AR1 C6 CA11 CACNA1F CACNA2D4 CACNG3 CAPG CAPN6 CARD16 CARD6 CARD9 CASP1 CASP4 CASP5 CASS4 CAST CBLN3 CCDC102B CCDC159 CCDC170 CCDC9B CCL1 CCL11 CCL13 CCL17 CCL18 CCL19 CCL2 CCL20 CCL22 CCL3 CCL4 CCL5 CCND1 CCR1 CCR5 CCR6 CCR7 CCRL2 CD14 CD1A CD1B CD1C CD1E CD2 CD226 CD247 CD274 CD28 CD300A CD300C CD300LF CD37 CD3D CD3E CD4 CD40 CD40LG CD44 CD48 CD5 CD52 CD53 CD58 CD6 CD68 CD69 CD74 CD80 CD84 CD86 CD96 CDKN1A CEACAM21 CEACAM3 CEACAM4 CEBPA CEBPB CERKL CETP CFB CFP CH25H CHI3L1 CHIT1 CHST11 CIITA CIMAP1B CIRSR CISH CLCN5 CLEC10A CLEC12A CLEC2B CLEC4A CLEC4C CLEC4E CLEC7A CLIC2 CLIC6 CLIP4 CLYBL CMKLR1 CNGB3 COL6A1 COL6A3 COL8A2 COLEC12 COTL1 COXFA4L3 CP CPA2 CPM CPNE7 CR1 CRTAM CSF1R CSF2 CSF2RA CSF2RB CSF3 CSF3R CSTA CTLA4 CTSB CTSD CTSH CTSK CTSS CTSZ CXCL1 CXCL10 CXCL16 CXCL3 CXCL8 CXCL9 CXCR6 CXorf65 CYB561A3 CYBA CYBB CYP1B1 CYP27A1 CYP27B1 CYP4F11 CYP4F22 CYSLTR2 CYTH4 CYTIP DAB2 DAPP1 DAZL DBNDD2 DCAF4L1 DCANP1 DCSTAMP DDO DENND2D DGKG DHRS9 DIO1 DLL1 DNAJC5B DNASE1L1 DNASE1L3 DNASE2B DOCK10 DOCK8 DOK2 DOK3 DPEP2 DPP4 DPP7 DPYD DRAM1 DRC12 DUSP29 DUSP6 EBI3 EFHD2 EGLN3 EGR2 EHF ELF4 EMILIN1 EMX1 EPB41L3 ERAP2 ERP27 ETV7 EVI2A EVI2B F7 FAAH FADS1 FAM111A FAM20C FAS FBLN7 FBP1 FBP2 FCER1G FCGR1A FCGR2A FCHO2 FCN1 FCRL6 FERMT3 FGD2 FGF7 FGL2 FGR FHAD1 FKBP5 FLI1 FLT3 FLT3LG FMNL1 FMO1 FMO2 FMOD FOXF1 FOXP3 FPR3 FTH1 FTL FUT7 FXYD2 FYB1 G0S2 GAB3 GARIN1B GASK1B GATA3 GBGT1 GBP1 GBP2 GBP3 GBP4 GBP5 GGT5 GGTA1 GIMAP1 GIMAP2 GIMAP4 GIMAP5 GIMAP6 GIMAP7 GIMAP8 GJB2 GLA GLIPR1 GLRX GM2A GMFG GNA15 GNGT2 GNLY GP1BA GPC4 GPNMB GPR141 GPR150 GPR171 GPR183 GPR31 GPR65 GPR68 GPR84 GPR85 GPSM3 GRAMD1B GRAP2 GSAP GSN GSTK1 GUCY1A1 GZMA GZMK GZMM HAAO HAGHL HAPLN3 HAVCR2 HBEGF HCK HCLS1 HCST HES2 HEXB HFE HIC1 HK3 HLA-A HLA-B HLA-DMA HLA-DMB HLA-DOA HLA-DPA1 HLA-DPB1 HLA-DQA1 HLA-DQA2 HLA-DQB1 HLA-DQB2 HLA-DRA HLA-DRB1 HLA-F HLX HNMT HOXC10 HOXC5 HPGDS HPRT1 HRH4 HS6ST2 HSD11B1 HSD3B7 HTRA4 HVCN1 ICAM1 ID2 IDO1 IDO2 IFI30 IFIT2 IFNGR1 IGSF5 IGSF6 IKBKE IKZF1 IL10RA IL12B IL12RB1 IL13RA1 IL15 IL15RA IL18 IL18BP IL18R1 IL18RAP IL1A IL1B IL1R1 IL1R2 IL21R IL22RA2 IL23R IL26 IL27 IL2RA IL2RG IL32 IL33 IL3RA IL4I1 IL7 IL7R INSM1 IQCF5 IRAK2 IRAK3 IRF1 IRF2 IRF5 IRGM ISL2 ISLR2 ITGAL ITGAM ITGAX ITGB2 ITIH1 ITIH5 ITPKA JAK3 JAML JUN JUNB KCNAB2 KCNE1 KCNE3 KCNJ10 KCNJ2 KCNMA1 KCNMB1 KCNN4 KCNQ1 KEL KIAA1755 KIFC3 KLHDC7B KLHL6 KLRB1 KLRF1 KMO KRT36 KYNU LAIR1 LAMP3 LAMP5 LAPTM5 LCK LCP2 LDHD LEF1 LGALS2 LGALS3 LGALS9 LHX2 LILRA1 LILRA2 LILRA6 LILRB1 LILRB2 LILRB3 LILRB4 LIMD2 LIPA LIPG LITAF LONRF3 LPAR1 LPCAT2 LPL LPXN LRG1 LRMDA LRRC25 LRRC4 LRRK2 LSP1 LST1 LTA LTB LY6K LY86 LY9 LY96 LYZ MACROH2A1 MADCAM1 MAFF MAML2 MAPK11 MBNL1 MBNL3 MCHR1 MCOLN2 MCTP1 MDFIC MEIS2 MEP1A MGST2 MILR1 MITF MLKL MLPH MMP1 MMP12 MMP14 MMP25 MMP9 MNDA MOB3C MPEG1 MR1 MRC1 MREG MYBPH MYO18A MYO1F MYOF MYOM2 N4BP2L1 NAAA NCF2 NCF4 NCKAP1L NCR3 NEURL3 NFAM1 NFATC1 NFKBIE NIBAN1 NINJ1 NLRC4 NLRP1 NLRP3 NME8 NNMT NOD2 NOG NPL NQO1 NR1H3 NRN1 NUPR1 NUTM2F OGFRL1 OPN3 OR52N4 ORAI3 ORM1 OSCAR OSGIN1 OSM P2RX7 P2RY12 P2RY13 P2RY14 P2RY6 PADI2 PAPLN PARP8 PARVB PARVG PASD1 PATL2 PDCD1LG2 PDGFB PEA15 PIGR PIK3AP1 PIK3IP1 PIK3R6 PILRA PLA2G2D PLA2G4A PLA2G4C PLA2G7 PLAAT4 PLAUR PLCB2 PLCL1 PLEK PLEK2 PLXDC2 PNMA2 PNPLA1 PNPLA7 PODXL POPDC2 PPFIBP2 PPP1R3G PPP2R2B PRAM1 PRDM8 PRICKLE3 PRKCB PRKCD PRRX1 PRXL2B PSMB10 PSMB8 PSMB9 PSTPIP1 PSTPIP2 PTCRA PTGDS PTGER2 PTGER4 PTGES PTGFR PTGIR PTGS1 PTHLH PTK6 PTPN22 PTPN7 PTPRC PTPRE PTPRO PWWP2B PXT1 PYHIN1 RAB20 RAB27B RAC2 RARRES1 RASA3 RASAL3 RASGEF1B RASGRF1 RASGRP1 RASGRP2 RASSF4 RASSF5 RBM44 RCSD1 RD3 RELB RENBP RGL4 RGS18 RHBDL2 RHO RHOXF2B RILP RILPL2 RIMBP3C RIN1 RIPK3 RIPOR1 RIPOR2 RIPOR3 RND3 RNF144B RNF207 RNF212 ROR2 RORC RP1L1 RRAGD RRAS S100A3 S100A4 S100A6 S100B S1PR4 SAMD10 SAMD3 SAMD4A SASH3 SCARF1 SCIMP SCML1 SCML4 SEC14L3 SECTM1 SELL SELPLG SERPINA1 SERPINB1 SERPINB8 SERPINF2 SERPING1 SFXN3 SH3BGRL SH3BGRL3 SH3TC1 SIGLEC1 SIGLEC10 SIGLEC12 SIGLEC15 SIGLEC7 SIGLEC9 SIRPA SIRPB1 SIRPB2 SIT1 SKAP1 SLA SLAMF1 SLAMF7 SLAMF8 SLC15A3 SLC18A1 SLC1A3 SLC22A16 SLC22A3 SLC25A45 SLC2A5 SLC2A6 SLC2A9 SLC31A2 SLC37A2 SLC38A6 SLC41A2 SLC46A3 SLC47A1 SLC49A3 SLC4A10 SLC67A1 SLC6A12 SLC7A7 SLC7A8 SLC8A1 SLC9A6 SLC9A9 SLCO2B1 SMAP2 SMIM10 SMIM3 SNTB1 SNX20 SOCS3 SOD2 SP100 SP110 SP140L SP7 SPAG8 SPATA12 SPATC1 SPATS1 SPI1 SPMIP9 SPN SPNS3 SPOCK2 SPTA1 SQOR SQSTM1 SRC SRGN SRPX2 ST18 ST3GAL5 ST3GAL6 STAC STAT4 STAT5A STK26 STX11 SULF2 SULT1C2 SYP TAFA1 TAFA3 TAGAP TAPBP TASL TBC1D10C TBC1D2 TBC1D9 TBXAS1 TCIRG1 TDO2 TDRD10 TESPA1 TFEB TFEC TGFA TGFBI TGM2 TH THEMIS THEMIS2 TICAM1 TIFAB TIMP1 TIPE2 TLR1 TLR2 TLR5 TLR8 TM4SF19 TMC8 TMCO4 TMEM119 TMEM138 TMEM150B TMEM163 TMEM176A TMEM176B TMEM255A TMEM273 TMEM45B TMEM71 TMIGD2 TMPRSS3 TNC TNF TNFAIP2 TNFAIP3 TNFAIP6 TNFAIP8 TNFRSF14 TNFRSF18 TNFRSF1B TNFRSF4 TNFSF10 TNFSF12 TNFSF12-TNFSF13 TNFSF13 TNFSF13B TNFSF14 TNFSF15 TNFSF8 TNIK TNNI2 TOR4A TP63 TPMT TRABD2A TRAF1 TRAF3IP3 TRARG1 TRAT1 TRERF1 TRIM47 TRIM67 TRPC3 TRPM2 TRPV2 TSC22D3 TSPAN32 TSPAN33 TSPO TSPY1 TSPY2 TUBA3C TUBAL3 TYMP TYROBP UBA7 UBASH3A UBASH3B UBD UBL4B UTS2B VAMP5 VASN VCAM1 VDR VMO1 VNN1 VNN2 VSIG2 VSIR VSTM1 WAS WDFY4 WIPF1 WNT10A XPNPEP2 ZDHHC14 ZEB2 ZG16B ZMYND10 ZMYND15 ZNF385A ZNF438 ZNF804A ZNF831
